Source: Rummagene, which extracts columns of genes from supplementary tables. Genes are given as human symbols even where the study used another organism, and not in the table's order.

Genes (5): BAG1 MAP1LC3C PTK6 BID NRG3
Column: fonc-11-644443.nxml--Gene_ID
Caption: performed ROC analysis and compared the predictive ability of 2,047 ATG risk models (Supplementary **Table 2**)  The Prognostic significance of the ATGs in the signature in the TCGA datasetBAG1BIDNRG3PTK6MAP1LC3C

Genes (127): VAMP3 GNAI3 ITGA6 PRKAR1A CASP4 CDKN2A HDAC1 GABARAPL2 ATG4C CX3CL1 TM9SF1 PRKCD TP73 TNFSF10 CANX PEA15 SIRT2 ATG16L1 TBK1 BAK1 GAPDH NAMPT GOPC CASP1 NLRC4 MAPK3 PTEN APOL1 FADD TP53 FOS FOXO3 NRG2 PIK3R4 RB1CC1 GRID1 MAPK1 FOXO1 CCL2 SERPINA1 FAS KIF5B RGS19 PPP1R15A CDKN1B GRID2 DNAJB1 EEF2 PELP1 WDFY3 EIF4G1 P4HB MAP1LC3C DLC1 LAMP2 NFE2L2 DAPK1 HSP90AB1 BIRC5 GABARAP EEF2K CTSB EGFR IKBKB SPHK1 ST13 RAB33B ERN1 BCL2L1 CAPNS1 ITGB1 BID SIRT1 GAA NRG3 HSPB8 BAG1 SESN2 ITGA3 RB1 MTOR ATG4A BAX MAPK8IP1 CASP3 ATG2B AMBRA1 NCKAP1 IKBKE MLST8 SAR1A SPNS1 WIPI1 EDEM1 CTSD VEGFA NBR1 CAPN1 FKBP1A DDIT3 NFKB1 MYC HSPA8 CD46 EIF2AK3 GABARAPL1 CASP8 BNIP3 CXCR4 MAPK9 EIF2AK2 CFLAR LAMP1 CCR2 TSC2 PRKCQ PTK6 ATG9B MAPK8 DIRAS3 ITGB4 ERBB2 TP63 TSC1 FKBP1B HSPA5 SH3GLB1
Column: Table_1.xlsx-Sheet2-Supplementary_table_S1_ATGs_of_Univariate_Cox_regression_analysis_in_the_TCGA_and_CGGA_set
Caption: LGG patients from the TCGA and CGGA datasets, respectively (P < 0.05, Figure 1A, **Supplementary Table 1**)  Click here for additional data file

Genes (131): EIF2AK2 HDAC1 ERO1A NAF1 PPP1R15A TBK1 DIRAS3 BECN1 CDKN2A P4HB AMBRA1 SESN2 BCL2 STK11 GNAI3 NLRC4 PEX14 FKBP1A MAP2K7 CX3CL1 ATG4C NRG1 ATG7 SQSTM1 NRG2 ULK1 DNAJB1 BAK1 BAG1 EIF2AK3 PRKCD PINK1 EGFR ERBB2 VEGFA VAMP7 ATG2B ITGA6 LAMP2 SPHK1 CCR2 ITGA3 HSPA5 NFKB1 RGS19 MAPK8IP1 HIF1A CHMP2B TMEM74 PRKAR1A DLC1 RAB24 CDKN1B MAPK3 EEF2K SH3GLB1 USP10 RHEB CXCR4 RAB7A ZFYVE1 CD46 LAMP1 RPS6KB1 FAS MAP1LC3A CAPN10 CASP1 ATG16L1 CALCOCO2 APOL1 GABARAPL2 CASP4 RAB33B BID CASP8 BAG3 GRID1 ATG4A CASP3 CTSB KIF5B ATG3 TUSC1 IKBKB RPTOR NAMPT EIF2S1 HDAC6 ULK2 RAB5A SPNS1 NFE2L2 UVRAG VAMP3 PARP1 CANX ERN1 PELP1 NPC1 BNIP3L RAB11A BCL2L1 FADD MAP1LC3C BAX EEF2 ITGB1 GABARAP RB1 SERPINA1 ARNT WIPI1 BIRC5 MTOR RAF1 TSC2 EDEM1 MLST8 ULK3 PEA15 RAB1A ATIC FOS ATF6 FOXO1 EIF4G1 CFLAR PRKCQ TP53 TP63
Column: Table_1.xlsx-Sheet2-Unnamed_6
Caption: LGG patients from the TCGA and CGGA datasets, respectively (P < 0.05, Figure 1A, **Supplementary Table 1**)  Click here for additional data file

Paper: PMC7985555
